Paper: PMC12238865
Source: Rummagene, which extracts columns of genes from supplementary tables. Genes are given as human symbols even where the study used another organism, and not in the table's order.

Column: JAMP-13-3-218.nxml-Table_1-Item
Genes (5): EXOSC10, EXOSC2, EXOSC6, EXOSC8, EXOSC9
